Paper: PMC4108379
Gene lists read by software from the paper's tables and supplementary files (Rummagene). Names were converted to human gene symbols, whatever the organism studied; row order is not kept.

Column: pone.0103056.s008.xlsx-SuppTabS5-Unnamed_0
Caption: RT-qPCR showed similar effect sizes and directions as those found in the microarray analysis (**Table S5**)  Results of the validation of the genes with at least 2-fold significant differential expression between OA affected and preserved cartilage in the microarray analyses (Dir: direction of effects; FC: fold change; Pval: P-value). (XLSX)  Click here for additional data file
Genes (19): CD55, CHRDL2, COL9A1, CRISPLD1, CRLF1, CXCL14, FN1, FRZB, HBA2, HBB, NGF, P3H2, PAPPA, PTGES, RARRES2, SERPINE1, SPP1, TNFAIP6, TNFRSF11B

Column: pone.0103056.s007.xlsx-SuppTabS4-Unnamed_0
Caption: of effects: healthy versus OA and healthy versus preserved both showed 1.4-fold lower expression (**Table S4**)  Genes significantly differently expressed between preserved and healthy cartilage (FC: fold change; Pval: P-value). (XLSX)  Click here for additional data file
Genes (642): ABCB9, ABHD14A, ABHD8, ABTB1, ACOT7, ADGRG1, ADSL, AGTRAP, AKAP17A, AKNA, AKR7A2, ALAD, ALDH1A3, ALDH1L1, ALPK1, ANAPC11, ANGPTL2, ANKHD1, ANKRD33, ANOS1, ANTXR1, AP1S1, AP2S1, APOD, APOL3, ARHGAP32, ARHGAP33, ARHGDIB, ARHGEF5, ARHGEF6, ARL5A, ARL6IP5, ARPC3, ARPC5, ARRDC2, ASCC2, ASS1, ATN1, ATP1A1, ATP5IF1, ATP5MC1, ATP5ME, ATP5MF, ATP5PF, ATP6AP1, ATP6V0B, ATP6V1A, ATP8B2, ATRN, AURKAIP1, BAX, BCL2L1, BCL6, BCL7B, BCOR, BEGAIN, BEND6, BET1L, BEX2, BMP2, BRD8, BRI3, BTG2, BTG3, C2, CALCOCO1, CALM3, CALU, CAPS, CASC3, CAST, CAVIN3, CCDC102A, CCDC106, CCDC28B, CCDC34, CCNT2, CDC42BPB, CDC50A, CDH11, CDK2AP2, CDK5RAP2, CEBPD, CENPB, CFL1, CIC, CISD1, CKLF, CKS2, CLCF1, CLCN6, CLEC11A, CLEC3A, CLIC4, CLMP, CMBL, CMTM8, CNMD, CNPY4, COA3, COG2, COL16A1, COL1A1, COL1A2, COL2A1, COL3A1, COL5A1, COL5A2, COL8A1, COLGALT1, COMMD1, COMMD3, COMMD5, COMMD6, COMMD7, COMT, COPS7A, COPZ2, COX4I1, COX7A2, COX7B, CPNE8, CPQ, CREB5, CRIP1, CROT, CRYZL1, CSF1R, CSNK1D, CSNK1E, CTDSP1, CTHRC1, CTNNAL1, CTSH, CTSK, CTSZ, CUEDC1, CUL2, DBNL, DCAF16, DDA1, DDIT3, DDX17, DDX21, DDX23, DENND3, DENND6B, DGCR6, DHPS, DHX36, DIAPH1, DIO2, DLGAP4, DMKN, DMTF1, DNAJB9, DNAJC8, DNASE2, DPP7, DPT, DSE, DYRK2, E4F1, ECM1, ECM2, ECPAS, EFEMP2, EFNA1, ELL2, ELOVL4, ENAH, EPB41L5, EPDR1, EPN2, ERI3, ETFDH, ETS2, EXOG, F13A1, FAM110B, FCGBP, FGFR3, FHIP2A, FICD, FLII, FLYWCH2, FNTA, FOXD2, FSCN1, GAB2, GABARAPL1, GADD45A, GALK1, GALNT15, GALT, GAMT, GARRE1, GATAD2B, GBF1, GBP2, GFPT1, GLA, GLB1, GLIPR1, GLRX, GLRX5, GNG11, GNPTG, GNS, GOLPH3L, GPHRB, GPM6B, GPRASP2, GPX3, GPX7, GREM1, GRINA, GRN, GRPEL1, GSDMB, GTF2IRD1, GYG1, GYG2, H3-3A, HBP1, HCFC1R1, HLA-A, HLA-DPA1, HM13, HMGB2, HNRNPDL, HPS5, HPS6, HSBP1, HSD11B1, HSPB1, HYAL1, ICAM3, ID3, IFIT1, IGF2BP2, IL11RA, INSC, IPO11, IRS2, IRX3, ITGA11, ITGB1, ITGB2, ITM2A, ITPA, ITPKC, IVNS1ABP, KANK1, KANSL1, KAT6A, KCTD13, KCTD14, KDELR3, KHDC4, KHNYN, KLHL21, KLHL22, KPNA6, LAMP2, LAMTOR2, LARP6, LCN2, LDHA, LGALS1, LGALS3, LHPP, LMNA, LPAR4, LRP1, LRRC41, LRRFIP1, LRRN2, LSM1, LSM7, MACROH2A1, MAFF, MAFG, MAGED1, MAGOH, MAN1B1, MANBAL, MAP7D1, MAPK7, MAPK8IP3, MAPKAPK2, MARCHF3, MATN3, MCRS1, MDP1, MED19, MED20, MELTF, METAP2, METRNL, MFAP2, MGMT, MGRN1, MKKS, MKNK2, MKRN1, MMP11, MMP23B, MORN2, MPC2, MPHOSPH8, MRFAP1L1, MRPL17, MRPL2, MRPL22, MRPL33, MRPS11, MSRB2, MTF1, MTMR3, MVB12A, MXRA5, MYL6, MYL6B, MYO5C, NAA35, NABP1, NAGK, NAMPT, NCAM1, NCOA7, NCOR1, NCOR2, NDN, NDUFA12, NDUFA8, NDUFB2, NDUFB3, NDUFB6, NDUFB7, NDUFS3, NDUFS7, NEBL, NEDD8, NEK6, NENF, NIBAN2, NKX3-2, NME1, NME3, NOP10, NPEPL1, NPEPPS, NPHP3, NR1H3, NR2F2, NSL1, NSMCE1, NSMCE2, NT5C3A, NUDT1, NUDT6, NUMB, NUP214, NUP37, NXF1, NXN, NXPE2, OGN, OLFML2B, P3H1, P4HA2, P4HTM, PABPC4, PACS1, PARVB, PCBP2, PCOLCE, PDGFRL, PDK4, PFN1, PGK1, PGM3, PGRMC1, PHC2, PHF1, PHLDB1, PIGA, PIK3R2, PIM3, PIN1, PITPNM1, PKM, PKNOX2, PLEKHM1, PLIN3, PLOD1, PLPBP, PLSCR3, PNPLA2, PPDPF, PPFIA1, PPIC, PPIH, PPM1F, PPM1M, PPP4R4, PRCP, PRKAG2, PRKDC, PRKRA, PRPF3, PRR14, PRRC2C, PRSS23, PSMA4, PSMB6, PSMD8, PTH1R, PTK7, PTMS, PTPRE, PURA, R3HCC1, RAB13, RAB3IP, RABGEF1, RAD23B, RAI1, RALA, RAMP3, RAP1GAP2, RBM33, RBP1, RBP4, RBPMS2, RBX1, RCE1, RCN1, RCN3, RDH11, RELA, RERE, RETREG2, RFFL, RHBDF2, RIOK3, RNASE4, RNASET2, RNF19B, RNF217, RNF220, RP9, RPS15A, RRAS2, RTN4, S100A10, S100A4, SARNP, SAT1, SAV1, SBNO2, SBSPON, SCARB2, SCARF2, SCG5, SCN1B, SCNN1A, SCO2, SCUBE1, SDC1, SDC4, SDHC, SEC23B, SEPTIN4, SERPINA5, SERPINH1, SERTAD4, SF1, SF3A3, SFRP4, SGCB, SGSM1, SIN3B, SIPA1, SLC20A1, SLC22A15, SLC25A23, SLC25A37, SLC33A2, SLC37A3, SLC37A4, SLC38A1, SLC38A3, SLC39A3, SLC44A1, SLC7A2, SLC7A8, SLU7, SMAP2, SMG7, SMOC1, SMOC2, SMS, SMTN, SMYD3, SOD2, SOD3, SORBS1, SPAG9, SPARC, SPG11, SSBP3, SSPN, ST3GAL1, STAT5A, STAT5B, STAU1, STK40, STX1A, STXBP1, SUCLG1, SUMO3, SUOX, SUPT5H, SUPT6H, SVBP, SVIL, SYN1, SYNDIG1, SYTL4, TACC2, TANC1, TAX1BP3, TBC1D15, TBC1D17, TBC1D2B, TBX15, TBX19, TCEA3, TCEAL8, TFDP1, TGFB3, TGFBI, TGFBR3, THBS2, THBS3, THRA, THY1, TIAL1, TICAM2, TIGD5, TIMM10, TMBIM1, TMED3, TMEM126B, TMEM14A, TMEM14C, TMEM181, TMEM203, TMEM216, TMEM45A, TMEM47, TMEM94, TMEM97, TMOD1, TMSB4X, TMX1, TMX4, TNC, TNFRSF19, TNFRSF6B, TNNT3, TNS1, TOP1MT, TP53I13, TPM2, TPMT, TPST2, TRAF3IP2, TRAPPC1, TRAPPC3, TRIAP1, TRIB1, TRO, TRPM4, TSPAN17, TSPO, TSPYL2, TTC1, TUBA1A, TUBA1B, TUBB2A, TUBB3, TULP3, UBA5, UBAC2, UBALD1, UBB, UBE2L6, UBL5, UBXN4, ULK1, UNG, UNKL, UROD, UROS, VDAC1, VEGFB, VKORC1, VPS37B, WARS1, WBP11, WBP2, WDR41, WDR45, WSB1, YBX3, YIF1A, YIF1B, YTHDC1, YWHAE, YWHAQ, ZBTB16, ZBTB21, ZBTB4, ZC3H12A, ZC3H7A, ZFAND5, ZFP82, ZHX2, ZNF143, ZNF358, ZNF385A, ZNF428, ZNF444, ZNF511, ZNF549, ZNF580, ZNF791, ZNF83, ZNHIT1

Column: pone.0103056.s006.xlsx-SuppTabS3-Unnamed_0
Caption: OA affected and preserved cartilage was identified for 1893 probes, representing 1717 unique genes (**Table S3**)  Genes significantly differently expressed between OA and preserved cartilage in microarray analysis of 33 paired OA affected and preserved samples (FC: fold change; Pval: P-value; highlighted in yellow the genes that are also significantly different in the healthy versus preserved cartilage comparison). (XLSX)  Click here for additional data file
Genes (1481): A4GALT, ABCB6, ABCB9, ABHD10, ABHD12, ABI3BP, ABR, ABTB3, ACAA2, ACACB, ACCS, ACKR3, ACOT7, ACOT9, ACP1, ACTB, ACTG1, ACVR1, ACYP2, ADAMTS1, ADAMTS6, ADCY3, ADD1, ADD3, ADGRA3, ADGRG1, ADGRG2, ADGRG6, ADHFE1, ADORA1, ADSS2, AFTPH, AGPS, AHI1, AHNAK, AHSA1, AIG1, AK1, AKAP13, AKR1B1, AKR1C2, AKR1C4, ALDH1L1, ALDH3B1, ALDH7A1, ALDH9A1, ALDOA, ALDOC, ALG13, ALKBH2, ALKBH7, ALPP, ALYREF, AMD1, AMT, AMTN, AMY1C, AMZ2, ANAPC4, ANAPC7, ANGPTL2, ANGPTL4, ANKDD1A, ANKRD24, ANKRD35, ANKRD36B, ANKRD46, ANKRD9, ANO1, ANOS1, ANXA1, ANXA2, AOC2, AP2A2, AP3M1, AP3M2, AP4B1, AP5M1, APEX1, APOD, APOL3, APP, APPBP2, APTX, ARAP1, ARF4, ARHGEF3, ARL16, ARL17A, ARL6IP4, ARMC1, ARMCX4, ARMCX6, ARPC1B, ARPC5L, ARSG, ASAP2, ASCC1, ASIP, ASPSCR1, ASS1, ATF7IP2, ATG12, ATIC, ATP1A1, ATP1B1, ATP1B2, ATP1B3, ATP2A2, ATP2C1, ATP5IF1, ATP5MG, ATP6AP2, ATP6V1G1, ATP8B4, ATP9A, ATPAF1, AVPI1, AXIN2, AXL, B3GALNT1, BAALC, BAIAP2, BAIAP2L1, BANK1, BANP, BARX2, BAZ2B, BBS1, BBS4, BCAR3, BCAS4, BCL2L1, BCL6, BEX2, BEX3, BEX4, BEX5, BFSP1, BHLHE41, BLOC1S5, BLOC1S6, BLZF1, BMP1, BMP2, BMP6, BNIP3, BOC, BOD1, BOLA3, BPGM, BPHL, BRD2, BRI3, BTBD16, BZW2, C1QTNF4, C2CD2, CA5B, CACNB3, CACYBP, CAMK1, CAMLG, CAMSAP2, CAPRIN1, CAPRIN2, CAPS, CAV1, CAV2, CAVIN1, CAVIN3, CBLB, CBY1, CCDC127, CCDC28A, CCDC28B, CCDC85A, CCN1, CCN2, CCN4, CCNB1IP1, CCND1, CCND3, CCS, CD109, CD151, CD302, CD40, CD44, CD55, CD58, CD59, CD68, CD79B, CDC23, CDC42EP4, CDH10, CDH19, CDK13, CDK5RAP2, CDK6, CDKN3, CDO1, CDON, CDR2L, CDRT4, CEBPZ, CEMIP2, CENPP, CEP164, CEP44, CEP95, CERS2, CETN2, CFDP1, CFH, CGGBP1, CHAD, CHRDL2, CHST12, CHST13, CHST15, CHST7, CHSY1, CITED4, CKS1B, CLCF1, CLCNKA, CLDN14, CLDN15, CLDN23, CLDND1, CLDND2, CLEC3A, CLIC3, CLIC4, CLIC6, CLK4, CLU, CLXN, CMBL, CNIH1, CNKSR3, CNMD, CNN3, CNNM3, CNOT9, CNTFR, CNTNAP1, COA3, COBL, COCH, COIL, COL11A2, COL13A1, COL15A1, COL16A1, COL1A2, COL2A1, COL3A1, COL5A1, COL6A1, COL6A2, COL6A3, COL7A1, COL8A2, COL9A1, COL9A2, COLEC12, COMP, COMT, COPZ2, COQ5, COX11, COX15, COX17, COX19, CPAMD8, CPXM2, CRBN, CRISPLD1, CRLF1, CRTAC1, CRY1, CRYAB, CRYL1, CRYZL1, CSNK1A1, CSNK1D, CTDSP2, CTH, CTNNA1, CTPS1, CTPS2, CTSA, CTSF, CTSH, CWC15, CWF19L1, CWF19L2, CXCL14, CYB561A3, CYB5D2, CYBRD1, CYFIP2, CYGB, CYP20A1, CYP26B1, CYP39A1, CYP4V2, CYP4X1, CYSLTR1, CYTL1, D2HGDH, DACT3, DAG1, DBNDD2, DCAF11, DCAF4, DCAKD, DCN, DCP2, DCUN1D4, DCXR, DDIT3, DDIT4, DDT, DDX23, DDX51, DEFA1, DEFB1, DEGS1, DENND3, DENND6B, DESI1, DHRS3, DIABLO, DIXDC1, DKK1, DKK3, DLX3, DLX5, DMKN, DNAJA1, DNAJB11, DNAJB12, DNAJB2, DNAJB6, DNAJC22, DNAJC5, DNALI1, DNASE1L1, DNER, DPM3, DRAM1, DRG1, DSC2, DSG2, DSP, DTD1, DTWD2, DUSP18, DUSP22, DUSP5, DYNC1I1, DYNC1I2, DYNC2I1, DYNLT1, DYNLT2B, DYSF, EBAG9, ECM1, ECM2, EDEM1, EDEM2, EEF1B2, EFEMP1, EFHD2, EFNA1, EGFLAM, EGFR, EHD4, EIF2B4, EIF2B5, EIF4A2, EIF4G1, EIF4G2, ELF1, ELMO1, ELOA, ELP3, EMC1, EMG1, EML1, EML3, EMP1, EMP3, ENAH, ENDOD1, ENG, EPHB3, EPHX2, EPYC, ERGIC1, ERGIC3, ESR1, ETS1, EVC, EVL, EWSR1, EXOC7, EXOG, EXOSC2, EXOSC6, EXTL1, EXTL2, EZR, F5, FABP5, FAHD2B, FAM114A1, FAM133B, FAM156A, FAM174A, FAM174B, FAM180A, FAM193A, FAM20C, FAM234B, FAM43B, FAM89B, FANCG, FAP, FARP1, FBL, FBLN1, FBLN2, FBLN7, FBXL15, FBXO2, FBXO6, FBXO7, FBXW11, FCAR, FCGBP, FCGRT, FCHSD2, FCSK, FEZ2, FGD5, FGF1, FGF18, FGFR3, FHIP2A, FHL1, FHL2, FKBP14, FKBP1A, FKBP5, FMOD, FN1, FOXA2, FOXA3, FOXC2, FOXD1, FOXO1, FOXRED1, FRMD6, FRZB, FST, FSTL1, FSTL3, FTH1, FUS, FXYD1, FXYD5, FYCO1, FZD1, FZD4, FZD9, GALK1, GALNT15, GALNT16, GALNT4, GALT, GAS1, GAS6, GATD1, GBA1, GCGR, GDF10, GEM, GFPT2, GFRA2, GHR, GINS3, GLCE, GLE1, GLIS3, GLMN, GLRB, GMDS, GMPPB, GNA12, GNAQ, GNG11, GNPDA1, GPC5, GPC6, GPR162, GPRASP2, GPSM1, GPT2, GRAMD2A, GRAMD2B, GRB10, GREM1, GRIA2, GRIN2C, GSE1, GSTM1, GSTM2, GSTM3, GSTM5, GSTO2, GSTT1, GSTT2, GTF2F2, GTF3C5, GTPBP3, GUCA1B, GUCY1A1, GYG2, H2AZ1, H3-3B, HACL1, HADH, HAGH, HAUS4, HBA2, HBB, HBP1, HEMK2, HERC5, HERPUD1, HEXB, HEY2, HFE, HIGD1A, HIRIP3, HIVEP1, HLA-A, HLA-B, HLA-F, HM13, HMGCL, HMGN1, HNMT, HNRNPAB, HNRNPDL, HNRNPU, HOMER2, HOXA6, HOXA9, HOXB2, HOXC10, HPRT1, HSBP1, HSCB, HSD17B12, HSD17B14, HSD3B7, HSPA1L, HSPA8, HSPB2, HSPBAP1, HSPH1, HTATIP2, HTRA1, HYI, HYOU1, IARS1, ICMT, ID2, IDH3A, IDS, IER3, IFI27L2, IFIT1, IFITM1, IFNAR2, IFRD2, IFT122, IFT88, IGF2, IGFBP3, IGFBP4, IGFBP5, IGFBP6, IGFBP7, IGSF3, IL10, IL11RA, IL17RB, IL18BP, ING4, INO80C, INPP5A, INPPL1, INSC, INTS10, INTS3, INTU, IQCK, IRS1, IRS2, ISG20L2, ISLR, ITCH, ITGA10, ITGA3, ITGA5, ITGB1, ITGB5, ITM2A, ITPR1, ITPR3, ITSN1, JADE1, JAK1, JAM2, KAT2A, KBTBD11, KCNK1, KCNK17, KCNMA1, KCNN4, KCNT2, KCTD6, KDELR1, KDELR2, KDELR3, KHDC1, KHDC4, KIAA0040, KIF1A, KIF5B, KLF13, KLF9, KLHDC2, KLHDC3, KLHDC9, KLHL22, KLHL3, KLHL35, KYAT1, LAGE3, LAMA5, LAMB2, LAMB3, LAT, LAYN, LCN2, LDHA, LDOC1, LHPP, LIF, LIMCH1, LMAN2L, LMNA, LMNB2, LMO4, LOXL3, LOXL4, LPAR4, LPXN, LRBA, LRIG1, LRIG3, LRP5, LRPPRC, LRRC1, LRRFIP2, LRRN2, LSM2, LTBP3, LTBP4, LUC7L3, LUM, LYPLAL1, LYRM4, MAB21L2, MACROH2A1, MAD2L1BP, MAF, MAGED1, MALL, MAMLD1, MAN1B1, MANF, MAOB, MAP1LC3A, MAP2K3, MAP3K20, MAP3K4, MAP3K5, MAP6D1, MAP7D1, MAPK1, MAPK9, MAPKAP1, MAPKAPK3, MARCHF2, MARCHF3, MARCHF6, MBD4, MBTD1, MCCC1, MCM4, MCM8, MCUB, MDFIC, ME2, MED16, MED29, MEF2C, MEI1, METRNL, MEX3D, MFAP2, MFSD11, MGAT2, MGLL, MIA, MIA3, MLX, MMAB, MMP3, MNS1, MOCS1, MORF4L2, MOV10, MOXD1, MPDU1, MPDZ, MPRIP, MRFAP1L1, MRGPRF, MRPL17, MRPL2, MRPL22, MRPL27, MRPL54, MRPL57, MRPS16, MRPS24, MRPS33, MRPS6, MRPS9, MSN, MSRB3, MT1A, MT1E, MT1F, MT1G, MT1H, MT1M, MT2A, MTHFD1L, MTHFD2, MTIF3, MTMR10, MTX1, MUC1, MVP, MX1, MXRA5, MXRA7, MYADM, MYH10, MYL5, MYLIP, MYO18A, MYO9A, MYO9B, MYOF, MYOZ3, MZF1, N4BP2L2, NAA38, NAALADL1, NAE1, NAGLU, NAP1L5, NAPB, NASP, NAT1, NAT9, NAV1, NAV2, NBL1, NCKAP1, NCOA1, NCSTN, NDEL1, NDFIP2, NDP, NDRG1, NDRG2, NDUFS8, NECAP2, NEK8, NELL1, NENF, NFIA, NFYC, NGF, NHP2, NINJ2, NIPAL3, NKX3-2, NLGN4X, NME3, NME4, NMT2, NOC3L, NOTCH3, NOXA1, NPTX2, NR1H3, NSFL1C, NSUN5, NT5DC1, NT5DC3, NT5E, NTHL1, NTN1, NUDCD3, NUDT14, NUDT2, NUFIP2, NUP43, NUPR1, OAZ1, OCIAD1, OCIAD2, ODAD4, OGA, OGN, OGT, OLFM1, OMA1, OMD, OSBPL1A, OSBPL9, OSTC, OSTF1, OXCT2, P2RY6, P3H2, PACSIN2, PACSIN3, PAFAH2, PALM, PAMR1, PAPPA, PAQR7, PAQR8, PARL, PARM1, PCBD1, PCCB, PCED1A, PCMT1, PCSK5, PCYOX1, PDCD4, PDCD5, PDE4C, PDE4D, PDE7B, PDLIM1, PDLIM3, PDLIM7, PDPN, PDRG1, PDS5B, PEBP1, PEDS1-UBE2V1, PEG3, PELI1, PFKP, PGAM1, PGAM4, PGK1, PGM1, PGM2L1, PHACTR2, PHB1, PHF10, PHIP, PHKB, PHKG1, PI4K2B, PICK1, PID1, PIDD1, PIEZO2, PIGN, PIGT, PIK3R1, PIM1, PIM3, PKN3, PLA2G2A, PLA2G4B, PLAAT3, PLAAT4, PLAC9, PLAT, PLAUR, PLCD4, PLCG1, PLCXD1, PLEKHB1, PLEKHB2, PLEKHO2, PLOD2, PLOD3, PLP2, PLS3, PLSCR3, PLXNB1, PMEPA1, PMP22, PMPCA, PNKD, PNPLA7, POLB, POLE3, POLR1D, POLR1E, POLR1H, POLR3H, PON2, PON3, POP7, PPA2, PPFIA1, PPFIBP1, PPFIBP2, PPHLN1, PPIG, PPIL3, PPP1CA, PPP1R11, PPP1R13B, PPP1R14B, PPP1R14C, PPP1R16A, PPP1R18, PPP1R1B, PPP1R3E, PPP2R2B, PPP2R5A, PPP2R5C, PPP2R5E, PPP3CA, PPP3CC, PPT2, PRC1, PRDX1, PRDX6, PRELP, PREP, PREX1, PRKAB2, PRKRIP1, PRMT5, PROCR, PRPF3, PRPSAP1, PRRT2, PRRX2, PRUNE2, PSAT1, PSMA1, PSMA2, PSMC4, PSMD1, PSME4, PSRC1, PTGER2, PTGES, PTGFRN, PTGIS, PTGR2, PTGR3, PTGS1, PTGS2, PTHLH, PTK2, PTPN12, PTPRE, PTS, PTTG1, PTTG1IP, PXDN, PXYLP1, PYGB, RAB23, RAB24, RAB29, RAB2A, RAB38, RAB3IL1, RAB40B, RAB4B, RAB5A, RAB5C, RAI1, RAI14, RALGAPA1, RANBP3L, RARB, RARRES1, RARRES2, RASD1, RB1, RBKS, RBM12, RBM14, RBM5, RBMS1, RBSN, RCAN1, RCAN2, RCOR2, RCOR3, RDH11, RECK, RECQL, RELN, REM1, RETREG1, REV3L, RFC1, RFFL, RFLNB, RGL1, RGL2, RHOBTB3, RHOJ, RIOK3, RIPK2, RNASET2, RND2, RNF144A, RNFT1, RO60, ROR2, RORC, RP2, RPA2, RPH3AL, RPL13, RPL23, RPL36, RPL38, RPL39L, RPL5, RPL6, RPL9, RPLP0, RPS11, RPS24, RPS28, RPS29, RPS6KA5, RPS6KC1, RRAGB, RRAGD, RRBP1, RSPO3, RTN4, RUVBL1, RXRA, S100A10, S100A3, S100A4, S100A6, SAP18, SARNP, SAT2, SCARF2, SCG5, SCHIP1, SCIN, SCML1, SCN2B, SCNN1D, SCO2, SCRG1, SCUBE1, SCUBE2, SDC2, SDCBP, SDHA, SDHAF1, SDHAF3, SDK2, SEC23A, SECISBP2L, SELENOS, SEMA4A, SEPTIN10, SEPTIN4, SEPTIN5, SERBP1, SERPINE1, SERPINE2, SERPING1, SERPINI1, SERTAD4, SETBP1, SETD4, SF3A3, SFMBT1, SFTPD, SGCE, SGK1, SGSM1, SH3D19, SH3GLB1, SH3KBP1, SHC4, SHISA5, SHMT1, SIDT2, SIN3B, SIPA1L2, SKAP2, SKP2, SLBP, SLC14A1, SLC15A4, SLC16A10, SLC16A3, SLC1A1, SLC22A11, SLC25A20, SLC25A23, SLC25A51, SLC26A11, SLC26A6, SLC2A1, SLC2A12, SLC2A5, SLC2A8, SLC30A5, SLC31A2, SLC35A2, SLC35B1, SLC35H1, SLC37A3, SLC38A10, SLC39A11, SLC39A14, SLC39A3, SLC40A1, SLC43A3, SLC44A2, SLC50A1, SLC52A2, SLC71A2, SLC7A1, SLC7A2, SLC7A5, SLC7A8, SLC9D1, SLCO3A1, SLITRK4, SLPI, SMAD3, SMAD7, SMO, SMOC1, SMOX, SMYD3, SNAPC1, SNAPC4, SNCA, SNTB1, SNU13, SNUPN, SOD2, SORBS1, SORBS2, SORT1, SOX11, SOX15, SOX8, SP110, SPA17, SPAG9, SPATA18, SPATA7, SPATS2, SPCS2, SPG21, SPG7, SPHK2, SPINT2, SPP1, SPSB1, SPSB3, SPTBN1, SPTLC1, SQLE, SREK1, SRGAP2, SRI, SRPRA, SRPX2, SRRM2, SRSF7, SS18L2, SSBP2, SSTR2, ST13, ST3GAL1, ST3GAL6, STAT2, STAT3, STC2, STEAP1, STEAP3, STK11IP, STK26, STK32B, STK36, STK39, STK4, STOM, STOML2, STRC, STT3B, STX12, STX16, STX1A, SULT1A1, SULT2B1, SUPV3L1, SURF4, SVEP1, SYBU, SYN1, SYNGR1, SYPL1, SYT11, SYTL4, TACC1, TACC2, TAF1C, TAF6L, TAGLN2, TATDN3, TAX1BP3, TBC1D3B, TBCA, TCEA2, TCEA3, TCEAL2, TCEAL3, TCEAL4, TCEAL6, TCEAL8, TDRD1, TEX10, TFAM, TFG, TFPI, TFRC, TGFA, TGFBI, TGFBR3, TGM2, THAP10, THAP12, THBS4, THG1L, TIAM2, TIMM9, TIMP2, TIMP3, TIPARP, TJP1, TK2, TLCD5, TLE2, TM4SF1, TM9SF1, TMED2, TMED7, TMEM100, TMEM101, TMEM106C, TMEM140, TMEM14A, TMEM181, TMEM185A, TMEM216, TMEM218, TMEM219, TMEM255B, TMEM41A, TMEM42, TMEM43, TMEM45A, TMEM54, TMEM60, TMEM70, TMEM98, TMOD1, TNC, TNFAIP6, TNFRSF11B, TNFRSF12A, TNFRSF4, TNFSF10, TNS1, TNS2, TOM1, TOMM7, TOMM70, TP53I13, TPD52L1, TPI1, TPM2, TPM3, TRA2B, TRAF3IP2, TRAK1, TRIB2, TRIM25, TRIM47, TRIM5, TRIM9, TRIOBP, TRMT10B, TRMT5, TRO, TSC1, TSC22D1, TSC22D3, TSEN2, TSPAN2, TSPOAP1, TSPYL2, TSPYL5, TTC14, TTC32, TTC8, TTLL3, TTLL7, TUB, TUBA1A, TUBA1C, TUBB2A, TUBB2B, TUBB3, TUBB6, TUBG1, TUT1, TVP23B, TWF2, TWSG1, TXNDC5, TYMS, U2AF1L4, UAP1, UAP1L1, UBA7, UBAC2, UBASH3B, UBE2D3, UBE2F, UBE2G1, UBL5, UBXN2A, UCHL3, UCMA, UCP2, UGDH, UGGT1, UGP2, UPF2, UQCR10, UQCRC1, UQCRHL, UST, UVSSA, VAV3, VCAN, VCF1, VCF2, VCL, VCPIP1, VEZT, VGLL4, VIM, VIT, VKORC1, VKORC1L1, VRK3, VWA5A, WARS1, WASHC1, WDR1, WDR19, WDR27, WDR45, WDR47, WDR54, WDR59, WDR6, WDR73, WHR1, WLS, WNK4, WNT5B, WSB1, WWC3, WWP2, XPO6, XRN1, XRN2, YBX3, YIPF1, YTHDC1, ZBED5, ZBTB21, ZBTB47, ZBTB48, ZC3H12B, ZCCHC17, ZCCHC7, ZCWPW1, ZDHHC14, ZDHHC9, ZFTRAF1, ZKSCAN1, ZKSCAN2, ZMAT3, ZNF135, ZNF177, ZNF22, ZNF302, ZNF33B, ZNF365, ZNF384, ZNF385B, ZNF385C, ZNF446, ZNF462, ZNF500, ZNF532, ZNF559, ZNF581, ZNF627, ZNF706, ZNF721, ZNF770, ZNF789, ZNF816, ZNF823, ZNHIT3, ZRANB2, ZSCAN26, ZSWIM1, ZSWIM6
